Gene lists read by software from the paper's tables and supplementary files (Rummagene). Names were converted to human gene symbols, whatever the organism studied; row order is not kept.

Genes (1354): SLC25A18, PRKCI, EVI2A, ARHGAP27, RHOU, ARRB2, WHAMM, CHAC2, CTSS, FFAR2, OSBPL9, MAGI2, KCNJ15, PRKCQ, RUNDC3B, IWS1, SDK1, CH25H, CD82, LYN, OSBPL3, CLCA4, ERCC4, SDC2, ADGRA3, ZNF646, ADGRL3, PDLIM7, SYT17, MYH9, ICAM3, SAMD9L, HS3ST6, ZNF189, POU3F2, ARHGAP26, KIF24, AFM, CDH17, FCGR2A, FBXO34, TSPAN31, CCNE2, HVCN1, CFL2, TLR4, ANKRD36, KBTBD6, PATE2, GRTP1, LRG1, C1R, TCL1A, SLC6A12, HEY1, TMEM176B, PRKAA1, PDE8B, POU2F2, EID2B, SLC11A1, GNAI1, PPP2CB, STARD10, KYAT3, WDCP, COQ3, TCEAL7, CXCL6, TAGLN2, RACGAP1, KRT23, IL1R2, OAZ3, LMAN2L, CFAP20DC, TCN1, ZAP70, DENND3, REL, CALML4, DEF6, ZNF429, PRRX1, LILRB1, PER3, HES4, SOHLH2, TTC32, PTPRE, IGSF9, RRAGD, SLC16A4, HMCN1, PRDM14, PPP1R15A, LPAR2, SAMSN1, S100A9, MYO1F, TRIM16, PTGDR2, CD84, TRIB2, DNAH5, PLAUR, PCSK6, NFKBIE, SEC14L5, IRX3, IMPDH2, IL2RG, RASAL2, FCGRT, TBC1D24, HOXA3, CD44, C1orf115, ANGPTL1, BDNF, IRF9, RCAN1, PLD1, IFT80, TBX21, NOP14, EGFLAM, SFTPD, CAMK1D, EXD2, URB1, ADGRE1, RGS10, S100P, HYAL3, HAS2, TOX2, ZNF195, PITPNM1, HLA-DQB1, DCAF12L1, VPS28, SHOX2, ARHGEF10L, UBASH3A, IFITM2, RIPOR2, TRAM2, BMPR1B, ECRG4, GRPR, CRY2, MMD, CDH12, HDIP1, RAB42, CHD8, UPK3B, IVNS1ABP, ST8SIA1, MOCOS, ZFP92, PSMB5, B3GNT5, INSM1, TMEM47, DLGAP3, CALCRL, P2RX1, SHKBP1, SLC39A14, AKAP19, UBR3, FCGR2C, DEDD2, MEGF6, PLCG2, ETFRF1, OCIAD2, TLR6, STXBP1, KCNE5, GPAM, MID1, COTL1, OSM, SCTR, PSD3, PIP5K1B, ICAM2, GPSM3, CALHM4, FST, SPART, PRICKLE2, PI4KA, ADAP1, LAIR1, TASL, SNX20, ANO4, ZNF596, H3C7, CHODL, MPZL3, ASGR1, TLR7, IFT74, CARD16, IL2RB, UBE2A, LMNB1, TPST1, OAS3, C9orf72, PIRT, CPE, PIK3CD, ZW10, GBP4, IFITM3, ENPP5, ENPP3, GNA15, CD79A, TGFBR2, PPFIBP2, MFNG, TOE1, BPNT1, CLEC12A, BATF2, EPB41L4B, HLA-E, CYP11A1, C12orf43, FYB1, DECR1, ICAM1, RNASE1, CA6, PTPRG, PILRA, CERK, CYP27A1, NR1H4, ACADL, STAB1, RNASE3, CLEC7A, FASTKD3, ITGAX, SLA, SNX7, ALPL, SH3D19, CADPS2, TMEM71, PPIL1, NOD2, BTBD2, GCG, AFTPH, TMTC3, TCEAL2, RGS14, BAG2, RNASE6, CXCL16, SELL, FOXG1, CYTH1, SLFN11, GAB2, HCK, GPR146, PARVG, SIGLEC7, CDH3, RILPL2, EEA1, TNFAIP2, FAM78B, ADGRG3, EMB, TSPAN33, MOSPD1, LEMD1, XPO6, SUSD6, ARFIP2, ADCY4, IRAG1, AGMAT, RFLNB, KIAA0040, PTGIR, IFFO2, PDHX, SEC22A, ZNF223, MX1, FAT4, POLR3B, OXTR, ATP2A3, GRN, ZDHHC18, SLC35D3, HLA-DRA, PLA2G7, SCD5, ZFP37, PRKCB, BCO2, SLC24A4, STRN3, NAPA, VN1R5, ARAP3, RGS9BP, LCN2, CCDC85A, ADGRE2, NAGK, ACO1, CNKSR3, ZNF76, FERMT3, CDH19, BIK, TLR1, C17orf67, BMF, APOO, RIDA, MYBPC3, SH2D3C, CCDC81, METRNL, PDC, CYBB, COQ5, ADRB1, NCALD, MAN1C1, CFP, ELOVL6, C3orf70, MCM7, DPP10, DAPK2, PKIB, ATOX1, ZNF605, MTRES1, INTS6L, PCDHB5, BTK, CEBPD, MSN, CHI3L1, REPS2, LIFR, ZYX, GPR19, SKA1, PRUNE2, ZNRF2, AFAP1L2, STX10, PTPRN, DUS4L, GBX2, TNFRSF10C, PSTPIP1, JDP2, KCNMA1, MIDN, GLRA3, ARMCX3, EXOC6B, ARHGAP30, FMNL1, DGKA, LRP4, TEF, NCKAP1L, CD274, ATP6V0D1, S1PR5, ATP8A2, TWSG1, FYN, CYP4B1, STARD5, PACSIN1, LETM2, IFNG, CD27, LIPT1, PIH1D1, DNER, DUOXA2, EPB41, POU2F3, MAGED1, ENPP2, CRNKL1, FAR2, FCER1G, ARHGAP45, RPP40, ARHGAP9, FJX1, SYNE1, LGALS2, ZBP1, AQP9, KRTAP4-5, MCOLN2, TNFRSF1B, SUV39H2, C1QA, IDH2, IFITM1, LRRC4, PPM1M, CD180, SPICE1, U2AF1L4, SLC7A7, JAKMIP2, BNIP2, SQOR, RNF182, LY96, ACAP1, IRAG2, PTPRJ, ABTB1, MYO1B, STING1, CDKN2D, LCE2B, TNFSF13B, TJP3, STAT6, RYR3, IL32, SPIB, LDLRAD3, NIF3L1, UBA2, CD1D, PFKP, CMIP, ITGA2, STK26, MACIR, CFAP263, PCSK9, COL24A1, CDA, NETO2, PTGFRN, CDCP1, MAFB, PAK5, LAT2, CLEC1B, NUDT11, SELPLG, GYG2, CD300LB, KLC2, PRRG1, FCAR, LCP2, MARCKS, SLC43A2, NOVA1, ATG16L2, MED7, PNLIP, GNE, DYSF, PRSS16, GABRA5, GAS7, COXFA4L3, SLC29A3, PRAM1, HORMAD1, MINDY2, IRF7, C17orf75, ZNF420, EFEMP1, SYK, SLC37A1, ABLIM1, PLEK, GIMAP8, SSH3, TMC4, ZNF239, PLCB1, CACNA2D2, CD52, DHRS3, CCL18, NPTXR, TARS1, PPM1L, LHFPL3, VLDLR, RIPK3, BICC1, GTPBP4, MS4A4A, ETAA1, HES6, ZFP1, CTDSP1, RAB11FIP1, PDE7B, ISL2, MILR1, SFN, WIPF1, PSMD7, C8orf48, MYO10, IL27, SOCS6, ZDHHC6, LILRB3, ENOX1, ZNF549, SIRPA, OXR1, C1QTNF2, CLDN1, HACD4, KCNT2, LILRA6, PLEKHO1, EFNB2, CD37, UPP1, CLEC10A, SIK1, CYP2S1, ADGRF4, MRPL49, CTSA, CDC14C, AKNA, SLC22A4, WAS, ARHGEF38, CFD, MYH4, POPDC3, MS4A14, EEIG1, LAMP3, OSBPL7, RASL10A, ZC3H12C, DNALI1, DENND2B, RORC, MMP9, CBR3, ZNF652, FABP5, LCMT2, XPC, CABLES2, CHRM3, PROK2, DPEP2, TLE5, AS3MT, FRAT1, SEMA4D, CD36, ADAM21, TTLL2, AIM2, IL10, IRF1, TRPM6, CD48, APOBR, LAPTM5, NUDT1, EFHC2, UMODL1, GPT2, SERPIND1, SNX10, JAM2, CLEC5A, HMOX1, DENND4B, NCF1, PPFIA2, ZNF132, GON7, CA4, ZNF331, CFAP45, AOAH, FAM20A, TNNC1, CIDEB, IKZF3, CDC42BPA, GLIPR2, TREML2, RBPJ, SH3RF1, MTNAP1, CYYR1, XIRP1, MOCS2, PTK2B, FKBP11, PGBD1, PSMD14, UNC13B, CD3G, IL1RN, TRPC3, KCNS3, S100A6, SLC44A2, ETS2, ISG20, HLA-F, MCOLN1, PBXIP1, CCR1, ARHGAP39, OSBPL6, CD6, IGF2R, C17orf100, MTF1, MEIG1, SPTBN5, FGD3, CYTH4, CDC23, GNAI2, PCDHB14, GPX3, ROBO1, SLPI, DLAT, TACC3, DNAL1, JAML, ERVFRD-1, NEUROD1, CMKLR2, C1orf54, TRHDE, NCF4, ELMOD3, SPDYA, ARG1, CEP290, LCP1, DNASE1L2, DAGLA, SH3BP1, RHOG, HOGA1, CMTM2, ANKRD6, ALG14, SCG5, GNG12, KIAA1191, GPR65, HSD17B6, KRT79, RNF144B, STK10, CARNMT1, SHISA2, OR4D2, NFKBID, PTPN6, PWWP3B, KICS2, MAGEH1, PFN2, TTC27, MICAL1, TPH2, PTER, PRR16, NQO1, ZCCHC2, SIRT7, KLHDC7B, MINPP1, NAP1L3, HSD11B1, ABCC4, COL4A3, MMP10, NFAM1, TFPI2, SPOCK3, ZNF510, SBK1, ATP13A2, MAP2, NLRP1, HK3, OSTF1, LOC728392, HLA-DRB4, AIF1, IFT56, VSIG10, RNF183, NXT1, APLP2, CEMIP2, RBMS3, SYNGR2, DET1, PIK3AP1, SS18L1, RAC2, RCBTB2, PKD2, ARHGEF5, RINT1, TACSTD2, RAB3IP, RELT, KIAA1958, HAVCR2, GARRE1, SEC24B, LOXL4, FHOD1, CENPQ, MAMLD1, B3GNT8, ARPC1B, NAXD, PCDH19, PIP4P1, VAV3, TIMM8A, TSPAN11, RDH16, MYH11, C5orf15, NCF2, C3AR1, S100A11, PRMT3, CCDC8, ASTN1, LGMN, RNF149, MLKL, LMTK1, ITPRIP, AMOT, ASPNAT, PLSCR2, SHROOM2, ANKRD13D, SLCO2B1, S1PR4, MSX1, PDZRN4, ZNF704, BEX5, ADAP2, GPSM1, FGF3, MS4A6A, NDUFAF4, CD33, ZC3HAV1L, NPY, CORO7, LDHC, PLBD1, HDX, LOC728743, AANAT, RRP15, TLX3, SPATA18, PIK3R1, CTH, LIME1, STATH, ADGRL4, APBB1IP, GRHL1, CLEC4D, SERP2, AIRIM, SIRPB2, FRMD1, CTTNBP2NL, ENAH, CXCR1, SERTM1, ST3GAL5, IL4R, CELA3B, P2RY13, GRK2, CFAP47, STARD8, ELP3, PTAFR, TNFSF13, AMDHD1, DCP1B, TBCC, GPAT2, SMAP2, BATF, CCDC138, PLAU, MIX23, SH3BGRL3, DIPK2A, TBC1D10C, GATB, TREM1, PGAP2, DAPK1, FLOT2, FAM163A, CD163, ZBTB7C, SLC38A3, ST6GALNAC2, NR1H2, CFAP97D1, SERPINA1, KCTD15, CBR4, CEP57L1, TREM2, TRIM35, VAV1, MAP1B, INTS5, FAM171B, TMEM125, TYROBP, NINJ1, LY86, PTGER4, SECTM1, A1BG, LCORL, THNSL2, FGG, MOB3A, TNFRSF11A, EPB41L5, UBA5, CTNNBIP1, MMP17, PANK1, AKAP5, CASP8, LYST, SNAI3, DOCK8, TPPP3, ADAM19, SCO2, ARRDC2, VSIR, TDO2, H3C3, CYBA, GALNT14, PAQR3, LILRA5, FITM1, C2CD4A, HLA-G, IFI6, CASK, SDHAF2, ADRB2, OSGIN1, FAM162B, RFC3, USP53, FUT7, TMEM200C, ZNF260, BCDIN3D, PRM2, TCIRG1, CA8, ITPR1, FXYD5, RORB, NAIP, MX2, HDC, DRAP1, RUNX3, LPCAT2, SLC25A24, CLDN12, LRRK2, ACOT4, SORL1, REDIC1, CHST6, USP29, PADI4, OSCP1, IRF5, PADI2, PLAAT1, ORM1, MXD1, GLT1D1, ADAM8, TAMALIN, BKGD, COG6, MYH1, DLGAP1, AMT, DCAF12L2, POGLUT2, VAMP8, ADGRV1, ASB16, TEKT2, DNAH14, RAPGEF4, CMKLR1, MBOAT1, RTN4RL1, ENHO, CXCR2, CD5, USP54, ARHGAP25, UFD1, SIGLEC5, NLRC4, IL17RA, CCND3, CCRL2, FPR1, LNX2, CREB5, NPC2, LGALS9, NEURL3, JUP, AFF3, ANKH, FBXW8, CHM, CIDEC, PATL2, LDHD, CD14, TNNI3K, SLC2A3, EPC2, PLS1, PPCDC, IL1A, TNFRSF1A, ARMCX2, ELOF1, PECAM1, OAS1, SSH2, SOX9, GPR18, UBE2M, DARS1, GK5, B4GALT5, TLR8, CD28, LYSMD4, NLRP3, TMEM132B, TSPAN32, TMEM150C, PP2D1, BEND6, ABCB4, LILRA2, C2, LILRA3, VSIG4, SATB1, NAMPT, C1orf162, PMAIP1, ATXN7L3, SIGLEC1, SYNC, OLFM4, S100A12, STXBP2, SLC10A1, SPAG16, ZNF470, CSF3R, CPOX, TUT1, CLDN16, PARP15, FOXF1, LST1, TCEAL4, RNASE2, NUDT12, PYCARD, RNF175, LOX, TMEM106A, MRC1, ONECUT2, IL6R, NDN, SLC44A3, IL10RA, SCNN1D, C19orf33, TMEM130, TGFBI, DEPTOR, KIF21A, TMEM163, SH3GL2, BCL2A1, PANK3, COL4A5, RIN3, CD53, DOLK, GULP1, KCNJ2, RHBDF2, GALNT6, PGRMC1, INTU, ATXN3L, OSBPL2, EPYC, GNGT2, POGLUT3, HLA-DMB, H2BW2, GBP2, CD93, CRIP3, IRX5, CDC14B, MFSD1, ZBTB41, KYNU, JAK3, SPIRE2, DOCK2, RDH11, ANKRD36B, FAM110A, PPDPF, SLC2A12, PPP1R18, SASH3, INPP5D, CD38, LSP1, SIGLEC9, RAB11FIP4, FAM20C, ITGB5, FCN1, ZNF497, POGK, RNASET2, GLS2, MNDA, RAB27A, DYNLRB2, IRF4, MRPL40, COPS7A, RGL4, NUDCD1, KCNH2, PKP2, SEC14L2, KIAA0408, CYTIP, IL23A, GALNT8, MEPE, FHDC1, KBTBD11, TIAM1, TLR2, EIF1AD, DOK3, CDH1, IL33, GPR160, DGAT2, INO80C, CD7, BBS10, TSPOAP1, HTN3, ATP9A, TMEM140, C1QBP, PANX1, CPVL, MAK, NFKB1, LCTL, SPINK2, TTC8, DOCK4, LITAF, RENBP, NHERF1, RASAL3, SLC10A7, S1PR3, PHACTR1, MCC, AK7, CAND2, THBD, TNFAIP8, MRPL13, PF4V1, SSTR1, GMFG, PREX1, TRANK1, TMEM65, WDFY4, SIRPG, GTF3C6, ALDH3B1, NFE2, CCR7, MGLL, RAB3D, FGL2, TGM4, MS4A7, BRCA1, SERPINB5, BCAS1, ABT1, SGPP1, PGGHG, RNF150, CTNNAL1, LRIG3, H2BC21, GPR158, CACNA2D4, PPP2R3A, C11orf21, HCLS1, KCNE3, SPI1, CSF2RA, MIER3, RTN1, MARCO, UNC50, USP46, MCM5, PAXX, NANOS1, VCF1, PCK1, PLEKHO2, TGFB1, VASP, ZC3H6, CBLN1, HOXA1, POSTN, FPR3, MAD1L1, PRRG4, PLCB2, TXNIP, TTC9, RASGRP2, ABCD3, NECAB2, GPX8, CEBPE, SGK2, GBP5, PRKD2, LYSMD2, PPAT, C1QB, CSF1R, CDC25B, CALHM2, CR1, LIPH, IL18RAP, FOXI1, FLRT3, CTSH, LILRB2, PMPCB, MOGAT1, SPATA7, ZMYM3, CXCL17, DZANK1, TNFSF8, HPCAL1, AMPD2, GPHN, FES, RUBCNL, TNNI2, SLC16A6, PLA2G12A, LEP, ISG15, ARHGDIB, NPY1R, HLA-B, NDFIP2, SUSD4, THSD7A, SH3BP2, GIN1, CORO1A, LIMK2, UBASH3B, WFIKKN2, COBLL1, CCR5, NME5, SETD1B, NBEAL2, FPR2, CD3D, BID, TDRD9, CETN2, ARAP1, STC1, SHC4, SCCPDH, CASR, FBXL2, WNT2B, MED19, TAFA2, DYNC2LI1, TMEM45A, ENTPD1, DDX43, NRK, VDR, PNPLA6, CCDC85B, DNAJB4, OCA2, CASP5, GAPT, SAXO2, SMOC2, PRND, MYO1G, SH2D3A, EMP3, RNF144A, ITGB2, LOXL1, EHBP1L1, TSPAN1, TEX12, AACS, TMEM63C, IMPACT, CLEC2B, PXN, PIK3CG, ST6GALNAC5, C5AR1, FCGR2B, PLS3, NRCAM, PNMA6A, PODXL, AGL, PKN1, FIBIN, SLC25A13, CD74, CALB1, ZNF572, ANO5, SIGLEC10, GHR, SLC4A4, XCL1, TAPBP, ICAM4, IDO2, CCDC196, KRT4, ZNF140, CDIN1, TNFRSF11B, TIMM29, TFPI, SIPA1, BIN2, LPAR3, GATA6
Column: Table4.xlsx-Sheet1-Table_S4_Differentially_expressed_genes

Genes (146): AP3S2, CSTF2T, GOLM1, INSR, MDFIC, MTFR1, DDX60, BCL3, PDK1, RBM11, ERICH1, PREX1, HAPLN3, NUMB, CUEDC1, SPTSSA, DDX24, LETM2, POFUT3, CXCR5, PIK3R1, PLPP5, DOCK8, CDK2AP1, HSD17B13, LRR1, STK40, TPD52, TNPO2, CXCR1, NSUN2, KRT5, NOD2, TRAPPC9, SLC25A24, TEX2, CHP1, CD93, RILPL1, FXYD2, MAP3K6, CST7, EML3, RAPGEF2, COQ8A, NLRP3, POLR2J, CHN1, SLC71A2, TNFRSF21, DCTD, SERTAD2, CCDC77, TEF, VMP1, NLRP1, PIGN, GPR19, DARS1, DDX55, NCSTN, ZNF100, CD248, BIVM, RPS23, FBLN7, LARGE2, SLC7A8, SARS2, PER2, VAPA, RABGAP1L, NDUFV3, SPI1, ZNF85, ADAM23, ERCC1, AMPD3, GFRA2, TLR4, EGLN1, GORASP1, FKBP1A, GCNT2, MPHOSPH6, MYO15B, CA2, LIPN, TMEM38A, RPRM, DUSP10, YPEL5, MXD1, DCLRE1A, ELAC2, MTMR3, BYSL, BEGAIN, MBOAT1, TBCD, CPED1, PSAP, PHLDB3, KCNK17, SLC67A1, BCKDK, AMDHD1, ZNF66, MRAS, HRAS, TANGO2, RASGRP3, PTPN12, NFE2L2, C12orf75, ATF6, NDST1, DUS3L, PTCH1, PANX1, ARAP2, CCDC82, PTER, GPR137B, ZNF516, CYP2D7, PHACTR1, NME8, SNRNP27, SIRPB1, NSF, MYO1F, LRRC75A, CD177, MEGF9, IL1R2, IRF1, ITGB1BP1, CDC34, TMEM63C, RNPEP, MLC1, DHRS3, CYBB, KCNH3, ITSN1
Column: Table10.xlsx-Sheet1-Unnamed_3

Genes (10): CD93, MBOAT1, NLRP1, DOCK8, CYBB, MYO1F, PTER, IRF1, NOD2, PIK3R1
Column: Table11.xlsx-Sheet1-Unnamed_3; Table12.xlsx-Sheet1-Unnamed_3; Table13.xlsx-Sheet1-Table_S13_Correlation_between_hub_genes_and_infltrating_immune_cells

Paper: PMC11671271
